Paper: PMC3553590
Gene lists read by software from the paper's tables and supplementary files (Rummagene). Names were converted to human gene symbols, whatever the organism studied; row order is not kept.

Column: v1.xml-Table_1-Gene
Genes (28): MAP3K1, TBL1XR1, KMT2C, CBFB, TP53, OR6A2, FAM47C, MAP2K4, CDKN1B, TBX3, SF3B1, TLR4, FOXA1, AKT1, PTEN, NF1, ZFP36L1, OR2L2, CDH1, RB1, NCOR1, CTCF, PIK3R1, GATA3, PTPN22, GPS2, RUNX1, PIK3CA
